Paper: PMC7865382
Source: Rummagene, which extracts columns of genes from supplementary tables. Genes are given as human symbols even where the study used another organism, and not in the table's order.

Column: ijms-22-01290.nxml--Symbol
Caption: levels of each predicted gene in the microarray data were analyzed. As summarized in **Table 2**  Expression levels of the predicted genes for each miRNA in the gene expression in Microarray analysis *DPP4RAB6B−2.96ABLIM3CXCL9−2.14PODXL
Genes (5): ABLIM3 CXCL9 DPP4 PODXL RAB6B
